Paper: PMC12288513
Source: Rummagene, which extracts columns of genes from supplementary tables. Genes are given as human symbols even where the study used another organism, and not in the table's order.

Column: fcell-13-1560583.nxml-TABLE_1-Protein
Genes (6): CD274, DICER1, ERBB2, ITIH4, NNMT, TRIM3

Column: fcell-13-1560583.nxml-TABLE_2-Protein_pathway
Genes (10): CD274, CD44, HMGB1, HSPA5, MET, PKM, RAB31, TOB1, UBR2, YBX1

Column: fcell-13-1560583.nxml-TABLE_3-Protein
Genes (5): CD274, CLIC1, GKN1, RPS3, THBS1
